Paper: PMC5880260 (part 2 of 4)
Source: Rummagene, which extracts columns of genes from supplementary tables. Genes are given as human symbols even where the study used another organism, and not in the table's order.

Column: supp_mcs.a002386_Supplemental_Tables.xlsx-Table_S3C-Unnamed_24
Caption: Supplemental Material
Genes (625): AARD, ABRA, ADAM18, ADAM2, ADAM28, ADAM32, ADAM7, ADAM9, ADAMDEC1, ADCK5, ADCY8, ADGRA2, ADGRB1, ADHFE1, ADRA1A, ADRB3, AGO2, ALKAL1, ANGPT1, ANK1, ANKRD46, ANXA13, AP3M2, ARC, ARFGEF1, ARHGAP39, ARMC1, ASAH1, ASAP1, ASH2L, ASPH, ATAD2, ATP6V0D2, ATP6V1B2, ATP6V1C1, ATP6V1H, AZIN1, BAALC, BAG4, BHLHE22, BIN3, BLK, BMP1, BNIP3L, BOP1, BPNT2, BRF2, C8orf33, C8orf34, C8orf44-SGK3, C8orf48, C8orf58, C8orf74, C8orf76, C8orf82, CA1, CA13, CA2, CA3, CA8, CALB1, CATSPERQ, CCAR2, CCDC166, CCDC25, CCN4, CCNE2, CDCA2, CDH17, CEBPD, CFAP418, CHCHD7, CHD7, CHMP4C, CHMP7, CHRAC1, CHRNA2, CHRNA6, CHRNB3, CIBAR1, CLDN23, CLU, CLVS1, CLXN, CNBD1, CNGB3, CNOT7, COL14A1, COL22A1, COLEC10, COMMD5, COPS5, COX6C, CPA6, CPNE3, CPQ, CPSF1, CRH, CRISPLD1, CSGALNACT1, CSMD3, CSPP1, CTHRC1, CTSB, CYC1, CYP11B1, CYP11B2, CYP7A1, CYP7B1, CYRIB, DCAF13, DCAF4L2, DCSTAMP, DCTN6, DDHD2, DECR1, DEFA5, DEFB103A, DEFB103B, DEFB104A, DEFB104B, DEFB105A, DEFB105B, DEFB106A, DEFB106B, DEFB107A, DEFB107B, DEFB109B, DEFB130A, DEFB134, DEFB135, DEFB136, DEFB4A, DEFB4B, DENND3, DEPTOR, DERL1, DGAT1, DKK4, DLC1, DMTN, DNAAF11, DNAJC5B, DOCK5, DOK2, DPY19L4, DPYS, DPYSL2, DSCC1, DUSP26, DUSP4, E2F5, EBAG9, EBF2, EEF1D, EFR3A, EGR3, EIF3E, EIF3H, EIF4EBP1, ELOC, ELP3, EMC2, ENPP2, ENTPD4, ENY2, EPHX2, EPPK1, ERI1, ERICH5, ERLIN2, ESCO2, ESRP1, EXOSC4, EXT1, EXTL3, EYA1, FABP12, FABP4, FABP5, FABP9, FAM110B, FAM135B, FAM167A, FAM86B1, FAM86B2, FAM90A10, FAM90A14, FAM90A18, FAM90A19, FAM90A7, FAM90A8, FAM90A9, FAM91A1, FBXL6, FBXO16, FBXO32, FBXO43, FDFT1, FER1L6, FGF17, FGF20, FGFR1, FGL1, FHIP2B, FNTA, FOXH1, FSBP, FZD3, FZD6, GATA4, GDAP1, GDF6, GEM, GFRA2, GFUS, GGH, GINS4, GLI4, GML, GNRH1, GOLGA7, GOT1L1, GPAA1, GPAT4, GPIHBP1, GPR20, GPT, GRHL2, GRINA, GSDMC, GSDMD, GSR, GTF2E2, HAS2, HEY1, HGH1, HGSNAT, HHLA1, HMBOX1, HNF4G, HOOK3, HR, HSF1, HTRA4, IDO1, IDO2, IKBKB, IL7, IMPA1, INTS10, INTS8, INTS9, JPH1, JRK, KAT6A, KCNB2, KCNK9, KCNQ3, KCNS2, KCNU1, KCNV1, KCTD9, KHDRBS3, KIF13B, KIFC2, KLF10, KLHL38, LACTB2, LAPTM4B, LEPROTL1, LETM2, LGI3, LONRF1, LOXL2, LPL, LRATD2, LRP12, LRRC14, LRRC24, LRRC69, LRRCC1, LSM1, LY6D, LY6E, LY6H, LY6K, LY96, LYN, LYNX1, LYPD2, LYPLA1, LZTS1, MAF1, MAFA, MAK16, MAL2, MAPK15, MATN2, MBOAT4, MCM4, MCMDC2, MED30, MFHAS1, MICU3, MMP16, MOS, MROH1, MROH6, MRPL13, MRPL15, MRPS28, MSC, MSR1, MSRA, MTBP, MTDH, MTERF3, MTFR1, MTMR7, MTMR9, MTSS1, MTUS1, MYBL1, MYC, NAPRT, NAT1, NAT2, NBN, NCALD, NCOA2, NDRG1, NDUFAF6, NDUFB9, NECAB1, NEFL, NEFM, NEIL2, NIPAL2, NKAIN3, NKX2-6, NKX3-1, NKX6-3, NPBWR1, NPM2, NRBP2, NRG1, NSD3, NSMAF, NSMCE2, NTAQ1, NUDCD1, NUDT18, NUGGC, OC90, ODF1, OPLAH, OPRK1, OSGIN2, OSR2, OTUD6B, OXR1, PABPC1, PAG1, PARP10, PBK, PCM1, PCMTD1, PDE7A, PDGFRL, PDLIM2, PDP1, PEBP4, PENK, PEX2, PHF20L1, PHYHIP, PI15, PINX1, PIP4P2, PIWIL2, PKHD1L1, PKIA, PLAG1, PLAT, PLEC, PLEKHA2, PLEKHF2, PLPBP, PLPP5, PMP2, PNMA2, PNOC, POFUT3, POLB, POLR2K, POLR3D, POMK, POP1, POTEA, POU5F1B, PPDPFL, PPP1R16A, PPP1R3B, PPP1R42, PPP2CB, PPP2R2A, PPP3CC, PRAG1, PRDM14, PREX2, PRKDC, PRSS55, PSCA, PSD3, PSKH2, PTDSS1, PTK2, PTK2B, PTP4A3, PUF60, PURG, PXDNL, PYCR3, R3HCC1, RAB11FIP1, RAB2A, RAD21, RAD54B, RALYL, RB1CC1, RBIS, RBM12B, RBPMS, RDH10, RECQL4, REEP4, RGS20, RGS22, RHOBTB2, RHPN1, RIDA, RIMS2, RIPK2, RMDN1, RNF122, RNF139, RNF170, RNF19A, RP1, RP1L1, RPL30, RPL7, RPL8, RPS20, RRM2B, RRS1, RSPO2, RUNX1T1, SACK1A, SACK1H, SAMD12, SARAF, SBSPON, SCARA3, SCARA5, SCRIB, SCRT1, SCX, SDC2, SDCBP, SDR16C5, SFRP1, SFTPC, SGCZ, SGK3, SH2D4A, SHARPIN, SLA, SLC10A5, SLC18A1, SLC20A2, SLC25A32, SLC25A37, SLC26A7, SLC30A8, SLC33A2, SLC35G5, SLC39A14, SLC39A4, SLC45A4, SLC52A2, SLC7A13, SLC7A2, SLCO5A1, SLURP1, SMIM19, SNAI2, SNTB1, SNTG1, SNX16, SNX31, SORBS3, SOX17, SOX7, SPAG1, SPAG11A, SPAG11B, SPATC1, SPIDR, SQLE, ST18, ST3GAL1, STAR, STAU2, STC1, STK3, STMN2, STMN4, SULF1, SYBU, TACC1, TAF2, TATDN1, TBC1D31, TCEA1, TCF24, TCIM, TERF1, TEX15, TG, TGS1, THAP1, THEM6, TIGD5, TM2D2, TMEM64, TMEM65, TMEM67, TMEM68, TMEM70, TMEM71, TMEM74, TNFRSF10A, TNFRSF10B, TNFRSF10C, TNFRSF10D, TNFRSF11B, TNKS, TONSL, TOP1MT, TOX, TP53INP1, TPD52, TRAM1, TRAPPC9, TRHR, TRIB1, TRIM35, TRIM55, TRIQK, TRMT9B, TRPA1, TRPS1, TSNARE1, TSPYL5, TTI2, TTPA, TUSC3, TYW2, UBE2V2, UBE2W, UBR5, UBXN2B, UBXN8, UNC5D, UQCRB, USP17L2, UTP23, VCPIP1, VDAC3, VIRMA, VPS13B, VPS28, VPS37A, VXN, WASHC5, WDR97, WRN, WWP1, XKR4, XKR6, XKR9, XPO7, YTHDF3, YWHAZ, ZBTB10, ZC2HC1A, ZC3H3, ZDHHC2, ZFAND1, ZFAT, ZFHX4, ZFP41, ZFPM2, ZFTRAF1, ZHX1, ZHX2, ZMAT4, ZNF16, ZNF250, ZNF251, ZNF34, ZNF395, ZNF517, ZNF572, ZNF623, ZNF696, ZNF7, ZNF703, ZNF704, ZNF705D, ZNF705G, ZNF706, ZNF707

Column: supp_mcs.a002386_Supplemental_Tables.xlsx-Table_S3C-Unnamed_25
Caption: Supplemental Material
Genes (79): ACSS3, ALX1, ATXN7L3B, BBS10, BEST3, CAND1, CAPS2, CCDC59, CCT2, CEP290, CNOT2, CPM, CPSF6, CSRP2, DUSP6, DYRK2, E2F7, FAABTP, FRS2, GLIPR1, GLIPR1L1, GLIPR1L2, GRIP1, HELB, HMGA2, IFNG, IL22, IL26, IRAK3, KCNC2, KCNMB4, KITLG, KRR1, LGR5, LIN7A, LLPH, LRRC10, LRRIQ1, LYZ, MDM2, METTL25, MGAT4C, MYF5, MYF6, NAP1L1, NAV3, NTS, NUP107, OSBPL8, OTOGL, PAWR, PHLDA1, PPFIA2, PPP1R12A, PTPRB, PTPRQ, PTPRR, RAB21, RAB3IP, RAP1B, RASSF9, RLIG1, SAXO6, SLC35E3, SLC6A15, SYT1, TBC1D15, THAP2, TMBIM4, TMTC2, TMTC3, TPH2, TRHDE, TSPAN19, TSPAN8, YEATS4, ZC3H11D, ZDHHC17, ZFC3H1

Column: supp_mcs.a002386_Supplemental_Tables.xlsx-Table_S3C-Unnamed_26
Caption: Supplemental Material
Genes (1938): AADACL3, AADACL4, ABCA4, ABCB10, ABCD3, ABL2, ACADM, ACAP3, ACBD3, ACBD6, ACKR1, ACOT11, ACOT7, ACP6, ACTA1, ACTL8, ACTN2, ACTRT2, ADAM15, ADAM30, ADAMTS4, ADAMTSL4, ADAR, ADCY10, ADGRB2, ADGRL2, ADGRL4, ADIPOR1, ADORA1, ADORA3, ADPRS, ADSS2, AGBL4, AGL, AGMAT, AGO1, AGO3, AGO4, AGRN, AGT, AGTRAP, AHCTF1, AHCYL1, AHDC1, AIDA, AIM2, AIRIM, AJAP1, AK2, AK4, AK5, AKIRIN1, AKNAD1, AKR1A1, AKR7A2, AKR7A3, AKR7L, AKT3, ALDH4A1, ALDH9A1, ALG14, ALG6, ALPL, ALX3, AMIGO1, AMPD1, AMPD2, AMY1A, AMY1B, AMY1C, AMY2A, AMY2B, ANGEL2, ANGPTL1, ANGPTL3, ANGPTL7, ANKRD13C, ANKRD34A, ANKRD35, ANKRD45, ANKRD65, ANP32E, ANXA9, AP4B1, APCS, APH1A, APOA2, APOBEC4, AQP10, ARF1, ARHGAP29, ARHGAP30, ARHGEF10L, ARHGEF11, ARHGEF16, ARHGEF19, ARHGEF2, ARID1A, ARID4B, ARL8A, ARMH1, ARNT, ARPC5, ARTN, ARV1, ASAP3, ASB17, ASH1L, ASPM, ASTN1, ATAD3A, ATAD3B, ATAD3C, ATF3, ATF6, ATG4C, ATP13A2, ATP1A1, ATP1A2, ATP1A4, ATP1B1, ATP2B4, ATP5IF1, ATP5PB, ATP6V0B, ATP6V1G3, ATP8B2, ATPAF1, ATXN7L2, AUNIP, AURKAIP1, AVPR1B, AXDND1, B3GALNT2, B3GALT2, B3GALT6, B4GALT2, B4GALT3, BARHL2, BATF3, BCAN, BCAR3, BCAS2, BCL10, BCL2L15, BCL9, BEND5, BEST4, BGLAP, BLZF1, BMP8A, BMP8B, BNIPL, BOLA1, BPNT1, BRDT, BRINP2, BRINP3, BROX, BSDC1, BSND, BTBD19, BTBD8, BTF3L4, BTG2, C1QA, C1QB, C1QC, C1QTNF12, C1orf105, C1orf115, C1orf116, C1orf122, C1orf141, C1orf146, C1orf159, C1orf162, C1orf174, C1orf185, C1orf198, C1orf21, C1orf210, C1orf216, C1orf226, C1orf35, C1orf50, C1orf52, C1orf53, C1orf54, C1orf56, C1orf74, C1orf87, C1orf94, C2CD4D, C4BPA, C4BPB, C8A, C8B, CA14, CA6, CACHD1, CACNA1E, CACNA1S, CACYBP, CADM3, CALML6, CAMK1G, CAMK2N1, CAMSAP2, CAMTA1, CAP1, CAPN2, CAPN8, CAPN9, CAPZA1, CAPZB, CASP9, CASQ1, CASQ2, CASZ1, CATSPER4, CATSPERE, CC2D1B, CCDC163, CCDC17, CCDC18, CCDC181, CCDC185, CCDC190, CCDC24, CCDC27, CCDC28B, CCDC30, CCN1, CCNL2, CCSAP, CCT3, CD101, CD160, CD164L2, CD1A, CD1B, CD1C, CD1D, CD1E, CD2, CD244, CD247, CD34, CD46, CD48, CD52, CD53, CD55, CD58, CD5L, CD84, CDA, CDC14A, CDC20, CDC42, CDC42BPA, CDC42SE1, CDC7, CDC73, CDCA8, CDCP2, CDK11A, CDK11B, CDK18, CDKN2C, CELA2A, CELA2B, CELA3A, CELA3B, CELF3, CELSR2, CENPF, CENPL, CENPS-CORT, CEP104, CEP170, CEP350, CEP85, CEPT1, CERS2, CFAP107, CFAP126, CFAP141, CFAP144, CFAP276, CFAP45, CFAP57, CFAP74, CFH, CFHR1, CFHR2, CFHR3, CFHR4, CFHR5, CGN, CHD1L, CHD5, CHI3L1, CHI3L2, CHIA, CHIT1, CHML, CHRM3, CHRNB2, CHTOP, CIART, CIMAP2, CIMAP3, CIROZ, CITED4, CKS1B, CLCA1, CLCA2, CLCA4, CLCC1, CLCN6, CLCNKA, CLCNKB, CLDN19, CLIC4, CLK2, CLSPN, CLSTN1, CMPK1, CNIH3, CNIH4, CNKSR1, CNN3, CNR2, CNST, CNTN2, COA6, COA7, COG2, COL11A1, COL16A1, COL24A1, COL8A2, COL9A2, COLGALT2, COP1, COPA, COQ8A, CORT, COX20, CPLANE2, CPT2, CPTP, CR1, CR1L, CR2, CRABP2, CRB1, CRCT1, CREB3L4, CREG1, CRNN, CROCC, CRP, CRTC2, CRYBG2, CRYZ, CSDE1, CSF1, CSF3R, CSMD2, CSRP1, CTBS, CTH, CTNNBIP1, CTPS1, CTRC, CTSE, CTSK, CTSS, CTTNBP2NL, CYB561D1, CYB5R1, CYB5R5, CYP2J2, CYP4A11, CYP4A22, CYP4B1, CYP4X1, CYP4Z1, CZIB, DAB1, DAP3, DARS2, DBT, DCAF6, DCAF8, DCDC2B, DCLRE1B, DCST1, DCST2, DDAH1, DDI2, DDOST, DDR2, DDX20, DDX59, DEDD, DEGS1, DENND1B, DENND2C, DENND2D, DENND4B, DEPDC1, DESI2, DFFA, DFFB, DHCR24, DHDDS, DHRS3, DHX9, DIO1, DIPK1A, DIRAS3, DISC1, DISP1, DISP3, DLGAP3, DMAP1, DMBX1, DMRTA2, DMRTB1, DNAH14, DNAI3, DNAI4, DNAJB4, DNAJC11, DNAJC16, DNAJC6, DNAJC8, DNALI1, DNASE2B, DNM3, DNTTIP2, DOCK7, DPH2, DPH5, DPM3, DPT, DPYD, DR1, DRAM2, DRAXIN, DRC8, DSTYK, DTL, DUSP10, DUSP12, DUSP23, DVL1, DYNLT4, DYNLT5, DYRK3, E2F2, EBNA1BP2, ECE1, ECHDC2, ECM1, EDARADD, EDEM3, EDN2, EEIG2, EFCAB14, EFCAB7, EFHD2, EFNA1, EFNA3, EFNA4, EGLN1, EIF2B3, EIF2D, EIF3I, EIF4G3, ELAPOR1, ELAVL4, ELF3, ELK4, ELOA, ELOVL1, EMC1, ENAH, ENO1, ENSA, ENTREP3, EPB41, EPHA10, EPHA2, EPHA8, EPHB2, EPHX1, EPHX4, EPRS1, EPS15, EPS8L3, ERI3, ERICH3, ERMAP, ERO1B, ERRFI1, ESPN, ESRRG, ETNK2, ETV3, ETV3L, EVA1B, EVI5, EXO1, EXO5, EXOC8, EXOSC10, EXTL1, EXTL2, EYA3, F11R, F13B, F3, F5, FAAH, FAAP20, FABP3, FAF1, FAM110D, FAM131C, FAM151A, FAM163A, FAM167B, FAM177B, FAM20B, FAM43B, FAM76A, FAM78B, FAM89A, FASLG, FBLIM1, FBXO2, FBXO28, FBXO42, FBXO44, FBXO6, FCAMR, FCER1A, FCER1G, FCGR1A, FCGR2A, FCGR2B, FCGR2C, FCGR3A, FCGR3B, FCMR, FCN3, FCRL1, FCRL2, FCRL3, FCRL4, FCRL5, FCRL6, FCRLA, FCRLB, FDPS, FGGY, FGR, FH, FHAD1, FHL3, FIRRM, FLAD1, FLG, FLG2, FLVCR1, FMN2, FMO1, FMO2, FMO3, FMO4, FMO5, FMOD, FNBP1L, FNDC10, FNDC5, FNDC7, FOXD2, FOXD3, FOXE3, FOXJ3, FPGT, FPGT-TNNI3K, FRRS1, FSAF1, FUBP1, FUCA1, FYB2, G0S2, GABPB2, GABRD, GADD45A, GALE, GALNT2, GARIN4, GATAD2B, GBA1, GBP1, GBP2, GBP3, GBP4, GBP5, GBP6, GBP7, GCLM, GCSAML, GDAP2, GFI1, GGPS1, GIPC2, GJA4, GJA5, GJA8, GJA9, GJB3, GJB4, GJB5, GJC2, GLIS1, GLMN, GLMP, GLRX2, GLUL, GMEB1, GNAI3, GNAT2, GNB1, GNG12, GNG4, GNG5, GNL2, GNPAT, GOLPH3L, GOLT1A, GON4L, GORAB, GPA33, GPATCH2, GPATCH3, GPATCH4, GPBP1L1, GPHRA, GPHRB, GPN2, GPR137B, GPR153, GPR157, GPR161, GPR25, GPR3, GPR37L1, GPR52, GPR61, GPR88, GPSM2, GPX7, GREM2, GRHL3, GRIK3, GSTM1, GSTM2, GSTM3, GSTM4, GSTM5, GTF2B, GUCA2A, GUCA2B, GUK1, H2AC18, H2AC19, H2AC20, H2AC21, H2AC25, H2BC18, H2BC21, H2BC26, H3-3A, H3-4, H3C13, H3C14, H3C15, H4C14, H4C15, H6PD, HAO2, HAPLN2, HAX1, HCN3, HCRTR1, HDAC1, HDGF, HEATR1, HECTD3, HENMT1, HES2, HES3, HES4, HES5, HEYL, HFM1, HHAT, HHIPL2, HIPK1, HIVEP3, HJV, HLX, HMCN1, HMGB4, HMGCL, HMGCS2, HMGN2, HNRNPCL1, HNRNPR, HNRNPU, HOOK1, HORMAD1, HP1BP3, HPCA, HPCAL4, HPDL, HRNR, HS2ST1, HSD11B1, HSD17B7, HSD3B1, HSD3B2, HSPA6, HSPB7, HSPG2, HTR1D, HTR6, HYI, IARS2, IBA57, ICMT, ID3, IER5, IFFO2, IFI16, IFI44, IFI44L, IFI6, IFNLR1, IFT25, IGFN1, IGSF21, IGSF3, IGSF8, IGSF9, IKBKE, IL10, IL12RB2, IL19, IL20, IL22RA1, IL23R, IL24, IL6R, ILDR2, ILF2, INAVA, INKA2, INPP5B, INSL5, INSRR, INTS11, INTS3, INTS7, IPO13, IPO9, IQCC, IQGAP3, IRF2BP2, IRF6, ISG15, ISG20L2, ITGA10, ITGB3BP, ITLN1, ITLN2, ITPKB, IVL, IVNS1ABP, JAK1, JMJD4, JTB, JUN, KANK4, KAZN, KCNA10, KCNA2, KCNA3, KCNAB2, KCNC4, KCND3, KCNH1, KCNJ10, KCNJ9, KCNK1, KCNK2, KCNN3, KCNQ4, KCNT2, KCTD3, KDF1, KDM1A, KDM4A, KDM5B, KHDC4, KHDRBS1, KIAA0040, KIAA0319L, KIAA1614, KIAA2013, KIF14, KIF17, KIF1B, KIF21B, KIF26B, KIF2C, KIFAP3, KIRREL1, KISS1, KLF17, KLHDC7A, KLHDC8A, KLHDC9, KLHL12, KLHL17, KLHL20, KLHL21, KLHL27, KMO, KNCN, KPLCE, KPNA6, KPRP, KRTCAP2, KTI12, KYAT3, L1TD1, LAD1, LAMB3, LAMC1, LAMC2, LAMTOR2, LAMTOR5, LAPTM5, LAX1, LBR, LCE1A, LCE1B, LCE1C, LCE1D, LCE1E, LCE1F, LCE2A, LCE2B, LCE2C, LCE2D, LCE3A, LCE3B, LCE3C, LCE3D, LCE3E, LCE4A, LCE5A, LCE6A, LCK, LDLRAD1, LDLRAD2, LDLRAP1, LEFTY1, LEFTY2, LELP1, LEMD1, LENEP, LEPR, LEPROT, LGALS8, LGR6, LHX4, LHX8, LHX9, LIN28A, LIN9, LINGO4, LIX1L, LMNA, LMO4, LMOD1, LMX1A, LPAR3, LPGAT1, LRIF1, LRIG2, LRP8, LRRC38, LRRC39, LRRC40, LRRC41, LRRC42, LRRC47, LRRC52, LRRC7, LRRC71, LRRC8B, LRRC8C, LRRC8D, LRRIQ3, LRRN2, LSM10, LTAP1, LURAP1, LUZP1, LY9, LYPLA2, LYPLAL1, LYSMD1, LYST, LZIC, MAB21L3, MACF1, MACO1, MAD2L2, MAEL, MAGI3, MAGOH, MAN1A2, MAN1C1, MANEAL, MAP10, MAP1LC3C, MAP3K6, MAP7D1, MAPKAPK2, MARCKSL1, MARK1, MASP2, MAST2, MATN1, MCL1, MCOLN2, MCOLN3, MDM4, MEAF6, MECR, MED18, MED8, MEF2D, MEGF6, METTL13, METTL18, METTL25B, MEX3A, MFAP2, MFN2, MFSD2A, MGST3, MIA3, MIB2, MICOS10, MICOS10-NBL1, MIER1, MIGA1, MIIP, MINDY1, MIXL1, MKNK1, MLLT11, MMACHC, MMEL1, MMP23B, MNDA, MNMIP1, MOB3C, MORN1, MOV10, MPC2, MPL, MPZ, MPZL1, MR1, MROH7, MROH9, MRPL20, MRPL24, MRPL37, MRPL55, MRPL9, MRPS14, MRPS15, MRPS21, MRTO4, MSH4, MSTO1, MTF1, MTF2, MTFR1L, MTHFR, MTMR11, MTOR, MTR, MTX1, MUC1, MUL1, MUTYH, MXRA8, MYBPH, MYBPHL, MYCBP, MYCL, MYOC, MYOG, MYOM3, MYSM1, NADK, NASP, NAV1, NAXE, NBL1, NBPF1, NBPF10, NBPF11, NBPF14, NBPF15, NBPF3, NBPF4, NBPF6, NBPF9, NCDN, NCF2, NCMAP, NCSTN, NDC1, NDUFS2, NDUFS5, NECAP2, NECTIN4, NEGR1, NEK2, NEK7, NENF, NES, NEXN, NFASC, NFIA, NFYC, NGF, NHLH1, NHLH2, NHSL3, NIBAN1, NID1, NIPAL3, NIT1, NKAIN1, NLRP3, NME7, NMNAT1, NMNAT2, NOC2L, NOL9, NOS1AP, NOTCH2, NPHP4, NPHS2, NPL, NPPA, NPPB, NPR1, NR0B2, NR1I3, NR5A2, NRAS, NRDC, NSL1, NSUN4, NT5C1A, NTMT2, NTNG1, NTPCR, NTRK1, NUAK2, NUCKS1, NUDC, NUDT17, NUF2, NUP133, NUP210L, NVL, OAZ3, OBSCN, ODF2L, ODR4, OLFM3, OLFML2B, OLFML3, OMA1, OPN3, OPRD1, OPTC, OR10J1, OR10J5, OR10K1, OR10K2, OR10R2, OR10T2, OR10X1, OR10Z1, OR11L1, OR13G1, OR14A16, OR14C36, OR14I1, OR1C1, OR2AK2, OR2B11, OR2C3, OR2G2, OR2G3, OR2G6, OR2L13, OR2L2, OR2L3, OR2L8, OR2M2, OR2M3, OR2M4, OR2M5, OR2M7, OR2T1, OR2T10, OR2T11, OR2T12, OR2T2, OR2T27, OR2T29, OR2T3, OR2T33, OR2T34, OR2T35, OR2T4, OR2T5, OR2T6, OR2T8, OR2W3, OR4F16, OR4F29, OR4F3, OR4F5, OR6F1, OR6K2, OR6K3, OR6K6, OR6N1, OR6N2, OR6P1, OR6Y1, ORC1, OSBPL9, OSCP1, OTUD3, OTUD7B, OVGP1, OXCT2, P3H1, PABPC4, PACC1, PADI1, PADI2, PADI3, PADI4, PADI6, PAFAH2, PALMD, PANK4, PAPPA2, PAQR6, PAQR7, PARK7, PARP1, PARS2, PATJ, PAX7, PBX1, PBXIP1, PCNX2, PCP4L1, PCSK9, PDC, PDE4B, PDE4DIP, PDIK1L, PDPN, PDZK1, PDZK1IP1, PEA15, PEAR1, PEF1, PER3, PERM1, PEX10, PEX11B, PEX14, PEX19, PFDN2, PFKFB2, PGBD2, PGBD5, PGD, PGLYRP3, PGLYRP4, PGM1, PHACTR4, PHC2, PHF13, PHGDH, PHLDA3, PHTF1, PI4KB, PIAS3, PIGC, PIGK, PIGM, PIGR, PIGV, PIK3C2B, PIK3CD, PIK3R3, PINK1, PIP5K1A, PITHD1, PKLR, PKN2, PKP1, PLA2G2A, PLA2G2C, PLA2G2D, PLA2G2E, PLA2G2F, PLA2G4A, PLA2G5, PLCH2, PLD5, PLEKHA6, PLEKHG5, PLEKHM2, PLEKHN1, PLEKHO1, PLK3, PLOD1, PLPP3, PLPPR4, PLPPR5, PLXNA2, PM20D1, PMF1, PMF1-BGLAP, PMVK, PNRC2, PODN, POGK, POGZ, POLR3C, POLR3GL, POMGNT1, POU2F1, POU3F1, POU5F1B, PPCS, PPFIA4, PPIAL4A, PPIAL4C, PPIAL4D, PPIAL4E, PPIAL4F, PPIAL4G, PPIE, PPIH, PPM1J, PPOX, PPP1R12B, PPP1R15B, PPP1R8, PPP2R5A, PPT1, PRAMEF1, PRAMEF10, PRAMEF11, PRAMEF12, PRAMEF13, PRAMEF14, PRAMEF15, PRAMEF17, PRAMEF18, PRAMEF19, PRAMEF2, PRAMEF20, PRAMEF22, PRAMEF4, PRAMEF5, PRAMEF6, PRAMEF7, PRAMEF8, PRAMEF9, PRCC, PRDM16, PRDM2, PRDX1, PRDX6, PRELP, PRG4, PRKAA2, PRKAB2, PRKACB, PRKCZ, PRMT6, PROK1, PROX1, PRPF3, PRPF38A, PRPF38B, PRR9, PRRC2C, PRRX1, PRSS38, PRUNE1, PRXL2B, PSEN2, PSMA5, PSMB2, PSMB4, PSMD4, PSRC1, PTAFR, PTBP2, PTCH2, PTGER3, PTGFR, PTGFRN, PTGS2, PTP4A2, PTPN14, PTPN22, PTPN7, PTPRC, PTPRF, PTPRU, PUM1, PUSL1, PYCR2, PYGO2, PYHIN1, QSOX1, RAB13, RAB25, RAB29, RAB3B, RAB3GAP2, RAB42, RAB4A, RABGAP1L, RABGGTB, RABIF, RAD54L, RALGPS2, RAP1A, RAP1GAP, RASAL2, RASSF5, RAVER2, RBBP4, RBBP5, RBM15, RBM34, RBM8A, RBMXL1, RBP7, RC3H1, RCAN3, RCC1, RCC2, RCOR3, RCSD1, RD3, REG4, REN, RER1, RERE, RFX5, RGL1, RGS1, RGS13, RGS16, RGS18, RGS2, RGS21, RGS4, RGS5, RGS7, RGS8, RGSL1, RHBDL2, RHBG, RHCE, RHD, RHEX, RHOC, RHOU, RIIAD1, RIMKLA, RIMS3, RIT1, RLF, RNASEL, RNF11, RNF115, RNF186, RNF187, RNF19B, RNF2, RNF207, RNF220, RNF223, RNPC3, RNPEP, RO60, ROR1, RORC, RPA2, RPAP2, RPE65, RPF1, RPL11, RPL22, RPL5, RPRD2, RPS27, RPS6KA1, RPS6KC1, RPS8, RPTN, RRAGC, RRP15, RSBN1, RSPO1, RSRP1, RTCA, RUMY1, RUMY2, RUMY4, RUNX3, RUSC1, RWDD3, RXFP4, RXRG, RYR2, S100A1, S100A10, S100A11, S100A12, S100A13, S100A14, S100A16, S100A2, S100A3, S100A4, S100A5, S100A6, S100A7, S100A7A, S100A8, S100A9, S100PBP, S1PR1, SAMD11, SAMD13, SASS6, SCAMP3, SCCPDH, SCMH1, SCNM1, SCNN1D, SCP2, SCYL3, SDC3, SDCCAG8, SDE2, SDF4, SDHB, SDHC, SEC16B, SEC22B, SELE, SELENBP1, SELENON, SELL, SELP, SEMA4A, SEMA6C, SERBP1, SERINC2, SERPINC1, SERTAD4, SESN2, SETDB1, SF3A3, SF3B4, SFN, SFPQ, SFT2D2, SGIP1, SH2D1B, SH2D2A, SH2D5, SH3BGRL3, SH3BP5L, SH3GLB1, SHC1, SHCBP1L, SHE, SHISA4, SHISAL2A, SIKE1, SIPA1L2, SKI, SLAMF1, SLAMF6, SLAMF7, SLAMF8, SLAMF9, SLC16A1, SLC16A4, SLC19A2, SLC1A7, SLC22A15, SLC25A24, SLC25A33, SLC25A34, SLC25A44, SLC26A9, SLC27A3, SLC2A1, SLC2A5, SLC2A7, SLC30A1, SLC30A10, SLC30A2, SLC30A7, SLC35A3, SLC35D1, SLC35E2B, SLC35F3, SLC39A1, SLC41A1, SLC44A3, SLC44A5, SLC45A1, SLC45A3, SLC50A1, SLC5A9, SLC60A1, SLC66A1, SLC6A17, SLC6A9, SLC71A1, SLC9A1, SLC9C2, SLFNL1, SMAP2, SMCP, SMG5, SMG7, SMIM12, SMPDL3B, SMYD2, SMYD3, SNAP47, SNAPIN, SNIP1, SNRNP40, SNRPE, SNX27, SNX7, SOAT1, SORT1, SOX13, SPAG17, SPATA17, SPATA21, SPATA45, SPATA46, SPATA6, SPEN, SPMIP3, SPOCD1, SPRR1A, SPRR1B, SPRR2A, SPRR2B, SPRR2D, SPRR2E, SPRR2F, SPRR2G, SPRR3, SPRR4, SPRTN, SPSB1, SPTA1, SRARP, SRGAP2, SRGAP2B, SRM, SRP9, SRRM1, SRSF10, SRSF11, SRSF4, SSBP3, SSR2, SSU72, SSX2IP, ST3GAL3, ST6GALNAC3, ST6GALNAC5, ST7L, STIL, STK40, STMN1, STPG1, STRIP1, STUM, STX12, STX6, STXBP3, SUCO, SUSD4, SV2A, SVBP, SWT1, SYCP1, SYDE2, SYF2, SYNC, SYPL2, SYT11, SYT14, SYT2, SYT6, SYTL1, SZRD1, SZT2, TACSTD2, TADA1, TAF12, TAF13, TAF1A, TAF5L, TAFA3, TAGLN2, TAL1, TARBP1, TARDBP, TARS2, TAS1R1, TAS1R2, TAS1R3, TATDN3, TBCE, TBX15, TBX19, TCEA3, TCEANC2, TCHH, TCHHL1, TDRD10, TDRD5, TDRKH, TEDDM1, TEKT2, TENT5B, TENT5C, TESK2, TEX35, TEX38, TFAP2E, TFB2M, TGFB2, TGFBR3, THAP3, THBS3, THEM4, THEM5, THEMIS2, THRAP3, TIE1, TIMM17A, TINAGL1, TIPE2, TIPRL, TLCD4, TLCD4-RWDD3, TLR5, TM2D1, TMCC2, TMCO1, TMCO2, TMCO4, TMED5, TMEM125, TMEM167B, TMEM183A, TMEM200B, TMEM201, TMEM222, TMEM234, TMEM240, TMEM278, TMEM35B, TMEM39B, TMEM50A, TMEM51, TMEM52, TMEM53, TMEM54, TMEM59, TMEM61, TMEM63A, TMEM69, TMEM79, TMEM81, TMEM82, TMEM9, TMOD4, TNFAIP8L2-SCNM1, TNFRSF14, TNFRSF18, TNFRSF1B, TNFRSF25, TNFRSF4, TNFRSF8, TNFRSF9, TNFSF18, TNFSF4, TNN, TNNI1, TNNI3K, TNNT2, TNR, TOE1, TOMM20, TOMM40L, TOR1AIP1, TOR1AIP2, TOR3A, TP53BP2, TP73, TPM3, TPR, TPRG1L, TRAF3IP3, TRAF5, TRAPPC3, TRIM11, TRIM17, TRIM33, TRIM45, TRIM46, TRIM58, TRIM62, TRIM63, TRIM67, TRIT1, TRMT13, TRMT1L, TRNAU1AP, TRNP1, TSACC, TSEN15, TSHB, TSLIG1, TSNAX, TSPAN1, TSPAN2, TSSK3, TSTD1, TTC13, TTC22, TTC24, TTC34, TTC39A, TTC4, TTF2, TTLL10, TTLL7, TUFT1, TUT4, TXLNA, TXNDC12, TXNIP, TYW3, UAP1, UBAP2L, UBE2J2, UBE2Q1, UBE2T, UBE2U, UBE4B, UBIAD1, UBL4B, UBQLN4, UBR4, UBXN10, UBXN11, UCHL5, UCK2, UFC1, UHMK1, UQCRH, UQCRHL, URB2, UROD, USF1, USH2A, USP1, USP21, USP24, USP33, USP48, UTP11, UTP25, UTS2, VAMP3, VAMP4, VANGL1, VANGL2, VASH2, VAV3, VCAM1, VHLL, VN1R5, VPS13D, VPS45, VPS72, VSIG8, VTCN1, VWA1, VWA5B1, WARS2, WASF2, WDR26, WDR3, WDR47, WDR64, WDR77, WDTC1, WLS, WNT2B, WNT3A, WNT4, WNT9A, WRAP73, XCL1, XCL2, XKR8, XPR1, YARS1, YBX1, YIPF1, YOD1, YRDC, YTHDF2, YY1AP1, ZBED6, ZBTB17, ZBTB18, ZBTB37, ZBTB40, ZBTB41, ZBTB48, ZBTB7B, ZBTB8A, ZBTB8B, ZC3H11A, ZC3H12A, ZCCHC17, ZDHHC18, ZFP69, ZFP69B, ZFYVE9, ZMPSTE24, ZMYM1, ZMYM4, ZMYM6, ZMYND12, ZNF124, ZNF281, ZNF326, ZNF362, ZNF436, ZNF496, ZNF593, ZNF644, ZNF648, ZNF669, ZNF670, ZNF672, ZNF678, ZNF683, ZNF684, ZNF687, ZNF691, ZNF692, ZNF695, ZNF697, ZNHIT6, ZP4, ZRANB2, ZSCAN20, ZSWIM5, ZYG11A, ZYG11B, ZZZ3

Column: supp_mcs.a002386_Supplemental_Tables.xlsx-Table_S3C-Unnamed_27
Caption: Supplemental Material
Genes (1181): AAK1, AAMP, ABCA12, ABCB11, ABCB6, ABCG5, ABCG8, ABHD1, ABI2, ACADL, ACKR3, ACMSD, ACOXL, ACP1, ACSL3, ACTG2, ACTR1B, ACTR2, ACTR3, ACVR1, ACVR1C, ACVR2A, ACYP2, ADAM17, ADAM23, ADCY3, ADD2, ADGRF3, ADI1, ADRA2B, AFF3, AFTPH, AGAP1, AGBL5, AGFG1, AGPS, AGXT, AKAP19, ALK, ALKAL2, ALLC, ALMS1, ALPG, ALPI, ALPP, ALS2, AMER3, AMMECR1L, ANAPC1, ANKAR, ANKMY1, ANKRD23, ANKRD30BL, ANKRD36, ANKRD36B, ANKRD39, ANKRD44, ANKRD53, ANKZF1, ANO7, ANTXR1, ANXA4, AOX1, AP1S3, APLF, APOB, AQP12A, AQP12B, ARHGAP15, ARHGAP25, ARHGEF33, ARHGEF4, ARID5A, ARL4C, ARL5A, ARL6IP6, ARMC9, ARPC2, ASAP2, ASB1, ASB18, ASB3, ASIC4, ASNSD1, ASPRV1, ASTL, ASXL2, ATAD2B, ATF2, ATG16L1, ATG4B, ATG9A, ATIC, ATL2, ATOH8, ATP5MC3, ATP6V1B1, ATP6V1C2, ATP6V1E2, ATRAID, AUP1, B3GALT1, B3GNT2, B3GNT7, BABAM2, BARD1, BAZ2B, BBS5, BCL11A, BCL2L11, BCS1L, BIN1, BIRC6, BMP10, BMPR2, BOK, BOLA3, BOLL, BUB1, BZW1, C1D, C1QL2, C2orf15, C2orf42, C2orf66, C2orf68, C2orf69, C2orf72, C2orf76, C2orf78, C2orf80, C2orf81, CAB39, CACNB4, CAD, CALCRL, CALM2, CAMKMT, CAPG, CAPN10, CAPN13, CAPN14, CARF, CASP10, CASP8, CATIP, CATSPERT, CAVIN2, CCDC121, CCDC138, CCDC141, CCDC142, CCDC148, CCDC150, CCDC74A, CCDC74B, CCDC85A, CCDC88A, CCDC93, CCL20, CCNT2, CCNYL1, CCT4, CCT7, CD207, CD28, CD302, CD8A, CD8B, CDC42EP3, CDCA7, CDK15, CDK5R2, CDKL4, CEBPZ, CENPA, CENPO, CEP68, CERKL, CERS6, CFAP210, CFAP221, CFAP36, CFAP65, CFC1, CFC1B, CFLAR, CGREF1, CHAC2, CHCHD5, CHMP3, CHN1, CHPF, CHRNA1, CHRND, CHRNG, CHST10, CIAO1, CIB4, CIMIP2C, CIMIP5, CIMIP6, CIRSR, CKAP2L, CLASP1, CLEC4F, CLHC1, CLIP4, CLK1, CMKLR2, CMPK2, CNGA3, CNNM3, CNNM4, CNOT11, CNOT9, CNPPD1, CNRIP1, CNTNAP5, COA5, COBLL1, COL3A1, COL4A3, COL4A4, COL5A2, COL6A3, COLEC11, COMMD1, COPS7B, COPS8, COPS9, COQ10B, COX5B, COX7A2L, CPO, CPS1, CPSF3, CRACDL, CREB1, CREG2, CRIM1, CRIPT, CRYBA2, CRYGA, CRYGB, CRYGC, CRYGD, CSRNP3, CTDSP1, CTLA4, CTNNA2, CUL3, CWC22, CXCR1, CXCR2, CXCR4, CYBRD1, CYP1B1, CYP20A1, CYP26B1, CYP27A1, CYP27C1, CYRIA, CYS1, CYTIP, D2HGDH, DAPL1, DARS1, DAW1, DBI, DCAF17, DCTN1, DDX1, DDX18, DEMA1, DES, DGKD, DGUOK, DHRS9, DHX57, DIS3L2, DLX1, DLX2, DNAAF10, DNAH6, DNAH7, DNAJB2, DNAJC10, DNAJC27, DNAJC5G, DNER, DNMT3A, DNPEP, DOCK10, DOK1, DPP10, DPP4, DPY30, DPYSL5, DQX1, DRC1, DRC11, DTNB, DTYMK, DUSP11, DUSP19, DUSP2, DUSP28, DYNC1I2, DYNC2LI1, DYSF, DYTN, E2F6, ECEL1, ECRG4, EDAR, EEF1B2, EFEMP1, EFHD1, EFR3B, EGR4, EHBP1, EHD3, EIF2AK2, EIF2AK3, EIF2B4, EIF4E2, EIF5B, EIPR1, ELMOD3, EMILIN1, EML4, EML6, EMX1, EN1, EPAS1, EPB41L5, EPC2, EPCAM, EPHA4, ERBB4, ERCC3, ERLEC1, ERMN, ESPNL, ETAA1, EVA1A, EVX2, EXOC6B, FABP1, FAHD2A, FAHD2B, FAM110C, FAM117B, FAM124B, FAM161A, FAM168B, FAM171B, FAM178B, FAM228A, FANCL, FAP, FARP2, FARSB, FASTKD1, FASTKD2, FBLN7, FBXO11, FBXO36, FBXO41, FBXO48, FER1L5, FEV, FEZ2, FHL2, FIGLA, FIGN, FKBP1B, FKBP7, FLACC1, FMNL2, FN1, FNDC4, FOSL2, FOXD4L1, FOXI3, FOXN2, FRZB, FSHR, FSIP2, FTCDNL1, FZD5, FZD7, G6PC2, GAD1, GAL3ST2, GALM, GALNT13, GALNT14, GALNT3, GALNT5, GAREM2, GBX2, GCA, GCC2, GCFC2, GCG, GCKR, GDF7, GEMIN6, GEN1, GFPT1, GGCX, GIGYF2, GKN1, GKN2, GLB1L, GLI2, GLS, GMCL1, GMPPA, GNLY, GORASP2, GPAT2, GPATCH11, GPBAR1, GPC1, GPD2, GPN1, GPR148, GPR155, GPR17, GPR35, GPR39, GPR45, GPR55, GPR75, GPR75-ASB3, GRB14, GREB1, GRHL1, GTF2A1L, GTF3C2, GTF3C3, GULP1, GYPC, HAAO, HADHA, HADHB, HAT1, HDAC4, HDLBP, HEATR5B, HECW2, HES6, HIBCH, HJURP, HK2, HNMT, HNRNPA3, HNRNPLL, HOXD1, HOXD10, HOXD11, HOXD12, HOXD13, HOXD3, HOXD4, HOXD8, HOXD9, HPCAL1, HS1BP3, HS6ST1, HSPD1, HSPE1, HSPE1-MOB4, HTR2B, HTRA2, HYCC2, IAH1, ICA1L, ICOS, ID2, IDH1, IFIH1, IFT172, IFT54, IFT70A, IGFBP2, IGFBP5, IHH, IKZF2, IL18R1, IL18RAP, IL1A, IL1B, IL1R1, IL1R2, IL1RN, IL33R, IL36A, IL36B, IL36G, IL36R, IL36RN, IL37, IL38, ILKAP, IMMT, IMP4, ING5, INHA, INHBB, INO80B, INO80D, INPP1, INPP4A, INPP5D, INSIG2, IRS1, ITGA4, ITGA6, ITGAV, ITGB1BP1, ITGB6, ITM2C, ITPRID2, ITPRIPL1, ITSN2, IWS1, KANSL1L, KANSL3, KCMF1, KCNE4, KCNF1, KCNG3, KCNH7, KCNIP3, KCNJ13, KCNJ3, KCNK12, KCNK3, KCNS3, KCTD18, KDM3A, KHK, KIDINS220, KIF1A, KIF3C, KIF5C, KLF11, KLF7, KLHL23, KLHL29, KLHL30, KLHL41, KRCC1, KRTCAP3, KYNU, LANCL1, LAPTM4A, LBH, LBX2, LCLAT1, LCT, LDAH, LGALSL, LHCGR, LIMS1, LIMS2, LIMS3, LIPT1, LMAN2L, LNPK, LONRF2, LOXL3, LPIN1, LRATD1, LRP1B, LRP2, LRPPRC, LRRFIP1, LRRTM1, LRRTM4, LTBP1, LY75, LY75-CD302, LYG1, LYG2, LYPD1, LYPD6, LYPD6B, M1AP, MAB21L4, MAL, MALL, MAP2, MAP3K19, MAP3K2, MAP3K20, MAP4K3, MAP4K4, MAPRE3, MARCO, MARS2, MAT2A, MATN3, MBD5, MBOAT2, MCEE, MCFD2, MCM6, MDH1, MDH1B, MEIS1, MEMO1, MERTK, METAP1D, METTL21A, METTL5, METTL8, MFF, MFSD2B, MFSD6, MGAT4A, MGAT5, MITD1, MLPH, MMADHC, MOB1A, MOB4, MOGAT1, MOGS, MORN2, MPHOSPH10, MPP4, MPV17, MREG, MRPL19, MRPL30, MRPL33, MRPL35, MRPL44, MRPL53, MRPS5, MRPS9, MSGN1, MSH2, MSH6, MSTN, MTA3, MTERF4, MTHFD2, MTIF2, MTLN, MTX2, MXD1, MYCN, MYL1, MYO1B, MYO3B, MYO7B, MYT1L, MZT2A, MZT2B, NAB1, NABP1, NAGK, NAT8, NBAS, NBEAL1, NCAPH, NCK2, NCKAP1, NCKAP5, NCOA1, NDUFA10, NDUFAF7, NDUFB3, NDUFS1, NEB, NEMP2, NEU2, NEU4, NEURL3, NEUROD1, NFE2L2, NFU1, NGEF, NHEJ1, NIF3L1, NIFK, NLRC4, NMI, NMS, NMUR1, NOL10, NOP58, NOSTRIN, NOTO, NPAS2, NPHP1, NPPC, NR4A2, NRBP1, NRP2, NRXN1, NT5C1B, NT5C1B-RDH14, NTSR2, NUCLEOLIN, NUP35, NXPH2, NYAP2, OBSL1, ODC1, OLA1, OR6B2, OR6B3, ORC2, ORC4, ORMDL1, OSBPL6, OSGEPL1, OSR1, OST4, OTOF, OTOS, OTX1, OXER1, PAIP2B, PAPOLG, PARD3B, PASK, PAX3, PAX8, PCARE, PCBP1, PCGF1, PCYOX1, PDCD1, PDCL3, PDE11A, PDE1A, PDE6D, PDIA6, PDK1, PECR, PELI1, PER2, PEX13, PFN4, PGAP1, PHOSPHO2, PHOSPHO2-KLHL23, PID1, PIGF, PIKFYVE, PJVK, PKDCC, PKP4, PLA2R1, PLB1, PLCD4, PLCL1, PLEK, PLEKHA3, PLEKHB2, PLEKHH2, PLEKHM3, PLGLB1, PLGLB2, PMS1, PNKD, PNO1, PNPT1, POLE4, POLR1A, POLR1B, POLR2D, POMC, POTEE, POTEF, POU3F3, PPIG, PPIL3, PPM1B, PPM1G, PPP1CB, PPP1R1C, PPP1R21, PPP1R7, PPP3R1, PPP4R3B, PRADC1, PREB, PREPL, PRKAG3, PRKCE, PRKD3, PRKRA, PRLH, PROC, PROKR1, PROM2, PRPF40A, PRR21, PRR30, PRSS56, PSD4, PSMD1, PSMD14, PSME4, PTCD3, PTH2R, PTMA, PTPN18, PTPN4, PTPRN, PTRHD1, PUM2, PUS10, PXDN, QPCT, QTMAN, R3HDM1, RAB10, RAB11FIP5, RAB17, RAB1A, RAB3GAP1, RAB6C, RAB6D, RABL2A, RAD51AP2, RALB, RAMP1, RANBP2, RAPGEF4, RAPH1, RASGRP3, RBKS, RBM43, RBM44, RBM45, RBMS1, RDH14, REEP1, REG1A, REG1B, REG3A, REG3G, REL, RESP18, RETREG2, RETSAT, REV1, RFTN2, RFX8, RGPD1, RGPD2, RGPD3, RGPD4, RGPD5, RGPD6, RGPD8, RHBDD1, RHOB, RHOQ, RIF1, RMDN2, RMND5A, RNASEH1, RND3, RNF103, RNF103-CHMP3, RNF144A, RNF149, RNF181, RNF25, RNPEPL1, ROCK2, RPE, RPIA, RPL31, RPL37A, RPRM, RPS27A, RPS7, RRM2, RSAD2, RTKN, RTN4, RUFY4, SAG, SANBR, SAP130, SATB2, SCG2, SCLY, SCN1A, SCN2A, SCN3A, SCN7A, SCN9A, SCRN3, SCTR, SDC1, SELENOI, SEMA4C, SEMA4F, SERPINE2, SERTAD2, SESTD1, SF3B1, SF3B6, SFT2D3, SFTPB, SFXN5, SGO2, SGPP2, SH2D6, SH3BP4, SH3RF3, SH3YL1, SIX2, SIX3, SLC11A1, SLC16A14, SLC19A3, SLC1A4, SLC20A1, SLC23A3, SLC25A12, SLC30A3, SLC30A6, SLC35F5, SLC35F6, SLC38A11, SLC39A10, SLC3A1, SLC40A1, SLC4A10, SLC4A1AP, SLC4A3, SLC4A5, SLC5A6, SLC5A7, SLC66A3, SLC67A2, SLC8A1, SLC9A2, SLC9A4, SMARCAL1, SMC6, SMPD4, SMYD1, SMYD5, SNED1, SNORC, SNRNP200, SNRNP27, SNRPG, SNTG2, SNX17, SOCS5, SOS1, SOWAHC, SOX11, SP100, SP110, SP140, SP140L, SP3, SP5, SP9, SPAG16, SPAST, SPATA3, SPATA31H1, SPATS2L, SPC25, SPDYA, SPEG, SPHKAP, SPMIP9, SPOPL, SPP2, SPR, SPRED2, SPTBN1, SRBD1, SRD5A2, SRSF7, SSB, ST3GAL5, ST6GAL2, STAM2, STAMBP, STARD7, STAT1, STAT4, STEAP3, STK11IP, STK16, STK17B, STK25, STK36, STK39, STON1, STON1-GTF2A1L, STPG4, STRADB, STRN, SUCLG1, SULT1C2, SULT1C3, SULT1C4, SULT6B1, SUMO1, SUPT7L, TACR1, TAF1B, TANC1, TANK, TBC1D8, TBR1, TCF23, TCF7L1, TEKT4, TET3, TEX261, TEX44, TFCP2L1, TFPI, TGFA, TGFBRAP1, TGOLN2, THADA, THAP4, THNSL2, THSD7B, THUMPD2, TIA1, TIGD1, TIMCC, TLK1, TLX2, TM4SF20, TMBIM1, TMEFF2, TMEM127, TMEM131, TMEM150A, TMEM163, TMEM169, TMEM17, TMEM177, TMEM178A, TMEM18, TMEM182, TMEM185B, TMEM198, TMEM214, TMEM237, TMEM37, TMEM87B, TMSB10, TNFAIP6, TNP1, TNS1, TOGARAM2, TP53I3, TPO, TPRKB, TRABD2A, TRAK2, TRAPPC12, TRIB2, TRIM43, TRIM43B, TRIM54, TRIP12, TRMT61B, TRPM8, TSGA10, TSLIG2, TSLIG3A, TSN, TSPYL6, TTC21B, TTC27, TTC31, TTC32, TTC7A, TTL, TTLL4, TTN, TUBA3D, TUBA3E, TUBA4A, TUBA4B, TWIST2, TXNDC9, TYW5, UBE2E3, UBE2F, UBR3, UBXN2A, UBXN4, UCN, UGGT1, UGP2, UGT1A1, UGT1A10, UGT1A3, UGT1A4, UGT1A5, UGT1A6, UGT1A7, UGT1A8, UGT1A9, UNC50, UNC80, UPP2, USP34, USP37, USP39, USP40, UXS1, VAMP5, VAMP8, VAX2, VIL1, VIT, VMA22, VPS54, VRK2, VSNL1, VWA3B, VWC2L, WBP1, WDCP, WDFY1, WDPCP, WDR12, WDR33, WDR35, WDR43, WDR54, WDR75, WDSUB1, WIPF1, WNT10A, WNT6, XDH, XIRP2, XPO1, XRCC5, YIPF4, YPEL5, YWHAQ, ZAP70, ZC3H15, ZC3H6, ZC3H8, ZDBF2, ZEB2, ZFAND2B, ZFP36L2, ZNF142, ZNF2, ZNF385B, ZNF512, ZNF513, ZNF514, ZNF638, ZNF804A, ZNG1B, ZRANB3, ZSWIM2
